Gene lists read by software from the paper's tables and supplementary files (Rummagene). Names were converted to human gene symbols, whatever the organism studied; row order is not kept.

Genes (48): THBS1, REL, IKBKB, KMT2A, EGR1, CCL2, IL1R2, IL1RN, DUSP1, JUN, CXCL1, CXCR4, CD4, HSPD1, CCL3, TXN, JUND, TNFAIP3, STAT2, CA2, IL6R, CD3E, MMP8, PLAUR, IL1A, MCL1, CALM1, CXCL2, SERPINB2, ACTB, NLRP3, TREM1, HSPA4, CCR1, SOCS3, CD83, IRF5, CCR2, S100A8, SOCS1, CCL20, ICAM1, TLR2, STAT1, VEGFA, CTLA4, BCL2L11, CXCL3
Column: 2405150.f5.xlsx-Foglio1-Supplementary_table_5_Differentially_expressed_genes_included_in_the_six_clusters
Caption: Supplementary Table 5: differentially expressed genes in BD that were included in the six clusters  Click here for additional data file

Genes (25): NR4A1, TNFAIP6, NAMPT, PIK3R1, FOSL2, EZR, TFPI, OLR1, IL1B, IL10, PTGER4, TLR4, TCF3, PROS1, CSF3R, CXCL8, GLUL, ARF3, TOP1, THBD, TNF, HSP90B1, IFIT2, CCRL2, SERPINA1
Column: 2405150.f5.xlsx-Foglio1-Unnamed_1
Caption: Supplementary Table 5: differentially expressed genes in BD that were included in the six clusters  Click here for additional data file

Genes (14): GNAI2, DDX6, IKZF3, DUSP2, PLK2, TEP1, BTG2, KAT6A, DDX3X, DHX9, ADGRL3, RBL2, ZNF652, HIPK1
Column: 2405150.f5.xlsx-Foglio1-Unnamed_2
Caption: Supplementary Table 5: differentially expressed genes in BD that were included in the six clusters  Click here for additional data file

Genes (10): PGK1, ATRX, HHEX, ARHGDIA, STK4, IKZF1, INPP4A, BLNK, DGKA, CD28
Column: 2405150.f5.xlsx-Foglio1-Unnamed_3
Caption: Supplementary Table 5: differentially expressed genes in BD that were included in the six clusters  Click here for additional data file

Genes (8): YY1, FUS, ENO1, GPX3, AGFG1, DNAJB1, NR4A2, RHOB
Column: 2405150.f5.xlsx-Foglio1-Unnamed_4
Caption: Supplementary Table 5: differentially expressed genes in BD that were included in the six clusters  Click here for additional data file

Genes (8): NKTR, ERAP1, RPL27A, SRSF5, SRPRA, ACTR2, INSIG1, DDX17
Column: 2405150.f5.xlsx-Foglio1-Unnamed_5
Caption: Supplementary Table 5: differentially expressed genes in BD that were included in the six clusters  Click here for additional data file

Genes (29): MCL1, IL1A, SOCS1, STAT2, CALM1, THBS1, MMP8, CTLA4, TNFAIP3, HSPD1, STAT1, CXCR4, IKBKB, BCL2L11, JUN, IL6R, EGR1, CXCL2, S100A8, VEGFA, NLRP3, CD4, CCL3, TLR2, HSPA4, KMT2A, REL, SOCS3, DUSP1
Column: 2405150.f6.xlsx-Foglio1-Supplementary_table_6_BD_DEGs_included_in_clusters_that_are_targeted_by_modulated_miRNAs_in_BD
Caption: Supplementary Table 6: differentially expressed genes in BD that were included in clusters that are targeted by modulated miRNAs in BD  Click here for additional data file

Genes (11): THBD, PTGER4, HSP90B1, TCF3, NAMPT, ARF3, IL10, PIK3R1, OLR1, TNF, FOSL2
Column: 2405150.f6.xlsx-Foglio1-Unnamed_1
Caption: Supplementary Table 6: differentially expressed genes in BD that were included in clusters that are targeted by modulated miRNAs in BD  Click here for additional data file

Genes (11): PLK2, KAT6A, DDX6, HIPK1, BTG2, ADGRL3, GNAI2, RBL2, DUSP2, DDX3X, IKZF3
Column: 2405150.f6.xlsx-Foglio1-Unnamed_2
Caption: Supplementary Table 6: differentially expressed genes in BD that were included in clusters that are targeted by modulated miRNAs in BD  Click here for additional data file

Genes (7): PGK1, DGKA, ARHGDIA, INPP4A, CD28, IKZF1, STK4
Column: 2405150.f6.xlsx-Foglio1-Unnamed_3
Caption: Supplementary Table 6: differentially expressed genes in BD that were included in clusters that are targeted by modulated miRNAs in BD  Click here for additional data file

Genes (92): HSPA4, PDE4B, IKZF1, MCL1, ARF3, FLOT1, TLR2, FOSL2, RBL2, DAZAP2, MAP4K5, CTLA4, YY1, IKZF3, MARCKS, PPP2R1A, CD28, PIK3R1, HIPK1, EREG, BTG2, REL, ICOS, EGR1, NKTR, KIR2DL4, THBS1, NR4A3, IL6R, MMP8, CCL3, AP2M1, OLR1, CALM1, PTPN12, RHOB, HSP90B1, F5, DUSP2, SOCS3, DDX3X, KMT2A, STK4, PLK2, THBD, ARHGDIA, INPP4A, DDX6, VEGFA, KAT6A, NR4A2, TCF3, NLRP3, PRRC2C, BCL2L11, IL6ST, CXCL2, DNAJB1, ZFP36L2, SNX27, CXCR4, SOCS1, S100A8, TNF, IL1A, AKIRIN2, ACTR2, NAPA, LMAN1, IL10, RAB35, DUSP1, TSC22D3, APLP2, JUN, IKBKB, CREM, FLOT2, SIKE1, PTGER4, PGK1, CD84, HSPD1, STAT1, ZNF331, CD4, ERAP1, GNAI2, NAMPT, TNFAIP3, TGIF1, STAT2
Column: JIR2018-2405150.nxml--DEGs
Caption: could identify microRNAs that may control the gene modulation involved in the disease pathogenesis. **Table 3**  List of all BD DEGs that were targeted by selected miRNAs modulated in BD and their respective targeting miRNAsACTR2AKIRIN2APLP2ARF3BCL2L11BTG2CALM1CD4CXCL2DAZAP2DDX3XDNAJB1EGR1ERAP1EREGF5HIPK1HSP90B1IL1AIL6STINPP4AKMT2ALMAN1MARCKSMCL1NKTRNR4A2NR4A3PRRC2CSOCS3TNFYY1ZFP36L2TNFAIP3PLK2MAP4K5HSPD1IKZF1IL10CD28MLLPIK3R1PTGER4STAT1ICOSKAT6AVEGFACXCR4JUNAP2M1TCF3CREMRBL2TGIF1THBDTHBS1MMP8DDX6PGK1TSC22D3IL6RDUSP1CD84CTLA4STAT2TLR2PPP2R1ASIKE1DUSP2FLOT1FOSL2IKZF3PTPN12NAMPTPDE4BSTK4IKBKBHSPA4GNAI2ZNF331PTX3CCL3OLR1S100A8SOCS1DGKANAPAARHGDIASNX27NLRP3RHOBFLOT2RAB35RELKIR2DL4

Paper: PMC5964440
